Gene lists read by software from the paper's tables and supplementary files (Rummagene). Names were converted to human gene symbols, whatever the organism studied; row order is not kept.

Genes (1054): DEPDC5 GSN GPR75-ASB3 TG POLR3E NRAP PRKCB TAOK2 LDB3 TOMM7 GMCL1 SLC47A2 APIP CYP2C19 GOLGA3 PPP4R3B MYO18B KIF1A RHOU UBR4 KLK4 CAMK2G NCOA4 BEND3 IRF4 TTLL4 HPD ANKRD30A AFF4 BDP1 DYNC2H1 KDR ERICH6 CATSPERE TMEM71 ROR1 TOM1L2 NOD2 WIZ APOL3 SCARF1 MOXD1 TUBAL3 BIN1 CYP7A1 SPEF2 C2CD2 ARHGEF37 WDR64 ALDOB TSHZ3 B4GALT2 CYTL1 ALKBH8 SH2D4A SLC5A8 ARSA MIDN COL2A1 SLC24A4 AMER3 KIF12 PDCD6IP SCUBE3 PLAG1 CREM ZZEF1 STK10 MTMR4 KIAA1671 USP36 ETV3L TTC7B MPPED1 CNTROB ZNF292 PDCD11 SDC2 EPOP SCD5 PIGH DMRTC2 FHOD3 TCF7L2 PPARA AGMO TNRC18 TAAR8 DMBT1 PGBD5 GIGYF1 TWF1 SYNRG LAMA4 EXOSC2 IQGAP3 PEX11G FARP2 BRD1 FRMD4B GMIP FRYL RSPH4A MOGAT2 MYO5C CRB2 PSG6 FUT2 CTSL PDE4DIP MICAL3 KTN1 ZZZ3 CASP7 MYO3B LARP1B ARL11 SPATA6L KCNC3 ITSN2 PLIN4 SDK2 TRIM15 GDAP1L1 R3HCC1L PTGR1 TSPAN12 DAG1 ROCK2 AGAP1 FN1 ABCA10 CLINT1 DEFB125 TREM2 TTN DIAPH3 MYEOV IDNK MAMSTR TNN HERC2 CWC27 ZNF800 ANK3 POLR3A KCNH7 RHPN1 HYDIN DRC11 PRAMEF12 DGKH OLFML2B CSMD2 PREX2 HELZ2 UTP20 NRBP1 ROPN1L GIMAP2 ENPP3 A4GALT ATP13A5 DTNBP1 TAAR6 KIAA0232 P3H2 PCDH15 ATP11B MLLT10 IFT57 SHC2 PIP CYP4A11 URB1 SLC26A3 WDR27 OR4F15 SLC2A9 OR4A16 SLC26A9 EPB41L4A FOCAD SLC52A1 MR1 POP1 PHLPP2 PTPRJ CD163L1 TOLLIP PASK NCOA6 SYCP2L IRS2 CLDN16 ANO8 HLTF NCOR2 UGGT1 ADAM32 TRIT1 GANC MMS19 HDAC4 DPP9 SYN3 RGS17 C5orf22 ADAM22 ZNF761 SNX4 ZNF415 PROKR2 KCNMA1 IL10RA LAT2 KCNK13 ACP7 THBD ZUP1 CSMD1 KCNJ15 SLC1A7 ZNF804A RBM20 BCL11B HSD3B2 SRGAP2 RNF180 RPTOR SPRED1 AARD IFTAP RAB8B ADAMTS5 AK9 RRM2 TOX EVI5 DNAJA3 SLC27A5 APOA4 FRMPD2 ZNF532 FCAMR EFHC1 SLC29A4 WDR87 SCAP UNC13D MAPT PTPN6 CALCOCO2 SLURP1 DENND1C AHCYL2 ALG12 CTSB NCOA3 ADAMTS2 AP1G1 ADRA1D HGFAC HLA-DRB1 MAGEF1 ABCA7 ANKS1A HYOU1 CLU RNF44 TCOF1 TAMM41 CCDC18 BNC2 LAMA1 SLC9C1 TCF15 MACF1 MUC6 POGK HMBS MUC5B ZFYVE26 DPP4 NID2 DISP1 ADGRB1 LRBA IQCF2 SOX4 WT1 PHKB SERPINB8 CPOX ERRFI1 AGRN MDGA1 AHNAK DUSP8 PRDM2 CLCNKB ATR COG6 UMOD POLD1 NT5DC4 FBN3 ZFHX3 OR52E2 LRP1B AKR7L SLC6A1 ASCL2 SOS2 SLC9A5 PCDH8 HLA-DRB5 CACNA1E LRTM3 COL27A1 ADAMTS18 RECK ORAI1 CLNS1A ANKRD11 SLC5A10 CEP295 CTSE FBLN2 DCDC1 ZNF30 RTN1 OBSCN LARP4 DCAF7 DLC1 IL17RE ATG3 TSC2 C10orf71 IDUA ZBTB39 FAT4 DNAJB6 ZNF541 MAP3K1 GAK ECRG4 MROH2A ENO1 UNC5C NET1 SPATA31F1 MAP3K19 RP1 ATP2B1 NLRP1 NPAT METTL15 ALMS1 LAMA2 LRPPRC GLIS1 SAR1B SYK SEMA6B GRIN2A TEK HEATR1 ELL2 PLEKHO1 NLRP4 JAKMIP2 NFIB NFATC1 SMC5 CEP350 CERS4 WDR41 ODC1 ESYT2 KNDC1 TMTC4 ZAN EXD2 IGIP GDPD4 SKI NAA40 POLI DST ATG2B WDFY4 FERMT1 SAMM50 CAND1 CFAP100 SLITRK5 HLA-DQA1 TSBP1 ZNF277 DUSP5 GRIN3A KAT6A ZNF609 ARHGAP40 ANXA5 RYR3 KARS1 USP35 LTBP4 GNPTAB BOD1L1 KHDRBS2 CSF1R NELFCD ZDHHC2 WDR59 VENTX PGR HSF5 CRELD2 SLC36A2 PKD1L2 AFG2A SYTL2 ZFAT SCAND3 SLC61A1 CYP27A1 CCDC182 TRMT1 JARID2 NFKB1 RP1L1 FRAS1 BCL2A1 TAF1B DCN ZNF33A CRMP1 CEP290 KIF21B TOP1MT GDA MUC19 CACNA1A TMEM143 NLRP5 RAB11B SCFD2 OTOR SOCS6 GRAMD2A COL5A3 ZBTB4 NUGGC KRABD3 SH3BP2 TNK2 PILRA ULK4 FREM2 TSPOAP1 CIBAR2 PBX4 RELN KRT35 LARP1 WNK2 PLXDC2 RNF6 SPTB TNRC6C GKN1 CCDC91 ITGB6 TSPAN17 EVPL TACC3 INSC SS18L1 NEK10 LGR4 DDHD1 BMPER DRC7 SALL4 JAG1 CST9 SFI1 SHC3 RBBP8 SLAIN1 NOBOX DHX16 FASN CTDP1 GALNT11 RGL3 S100A7A JAZF1 PPP1R12C NADSYN1 RHOJ SPMAP2 TRANK1 MNS1 SPEG RUBCN BRAP CFAP299 FAN1 NOTCH2 LYST RMND1 KIF13A DR1 TTF2 NXPE4 C4orf17 PCNX4 SH2D3C ABCC11 PHYH HTR7 SYCP2 OR10X1 BID ATP8B3 AHCTF1 ANGEL1 ANKRD44 GPR19 GOLGB1 TRRAP CDS1 CNTNAP2 BRSK2 ABCC3 CTRB2 CIMIP4 LAMC1 YLPM1 NLRC3 FGF12 DELE1 RAPGEF4 SRFBP1 AOX1 FADS6 CCKAR CACHD1 MYO10 MYH9 TNNC2 SERPINA10 PAK5 DAGLB COL6A6 PPFIBP2 RAB18 CACNA1B ELK4 RASGEF1C C3 NFX1 ZSCAN25 SND1 CRPPA USP32 CACNA2D4 ATP8B4 GSDMC SPAG17 CHRNB3 KDM3A APCDD1 DEFB108B ALPL DTX2 UBR3 RAVER2 SLC35G1 JAGN1 SEL1L2 DPPA4 PKP1 FLNC SLC38A12 TAS2R39 NCKAP1L PDZD2 ESYT3 MYBPHL NUP93 UTP25 SIPA1L3 PHLDB3 COL13A1 APC ADAM8 TACR3 OR6C1 ACO2 COL26A1 LRRC7 PTPRB NRXN3 MTPAP ABCC1 NSF MLN DNAH5 MTUS2 ALCAM COL5A2 ZNF793 MON2 ROR2 P4HA1 C18orf21 KMT2A MEF2D AIFM3 BBS10 PLXNA4 LMBR1L STOX2 CEP20 HOPX GGA2 SLC40A1 FKBP15 GFI1 TIMM44 SMC2 MXD1 SEC24D SLCO5A1 MICU3 COL4A2 DOCK9 OR6Y1 KRTAP13-1 OR7A5 MDH1B LARGE1 VPS8 HSPG2 SIPA1L2 C1S SIM2 IFNB1 LRRK2 MAN1A1 RHOT1 MCM10 SEC16A TYRO3 CFAP43 CPAMD8 TTC28 DGKI PIGT USP40 ATP6V1H IQCK CFAP74 DHDH NEB KRTAP5-5 RNASEL CD1C PRCP DDX50 CEP63 GRID2IP DNMBP GRM7 CPXM1 OSTF1 MUC17 IMMT MLXIPL BPIFA2 TMEM131 CRHR1 SPRED2 PGLYRP3 DYSF F5 OR7D4 MINAR1 CLCN1 MAP4K5 ZNF335 SVEP1 PNPLA5 DES PFAS ZC3H11D USH1C MYO1H CPPED1 IGSF3 ALPI SSH1 METTL22 ALS2CL TOPORS SGSM2 CUBN AMPH NUAK2 NRG2 CYP26B1 VPS54 BEND6 HERC1 EPHA10 IL18RAP XIRP2 OR1N2 SORBS1 ZFAND1 CEP192 SART1 MPO EXTL3 SIGLEC6 CACNA1G ALDH1A1 ZNF91 KIF16B GTF2H3 TANGO6 MS4A15 ANKAR PCDHB1 ZFP2 ABCA4 PABPC3 EDDM3B GUCY1B1 SLC39A12 PLEKHA3 PEX1 DUXA DCHS2 EPX CSTA NOAZFP EYS SLC11A1 OTOF ZNF347 NEBL PLCD4 RALGAPB FTO SERINC1 TBC1D2B SLC22A8 EML2 HRH3 SEMA3D AMBRA1 NAV2 OR10A7 GPR26 COPB2 MEGF8 SCFD1 KRTAP5-8 ATMIN DNAH9 KCNA7 MYOF PRKD1 ZNF283 ADCY3 TCF3 GNAI1 NLRP2 OGDHL PIWIL3 EPO DNAH8 LMTK2 GPR139 USH2A CEACAM21 TMEM132C FREM1 TENT5A SLCO1A2 MAML3 ZCCHC2 LRRC27 AGGF1 GIGYF2 SCAPER AMPD1 IGSF10 ERCC1 ITGA1 ADORA3 HTR4 CTIF MAML2 KCNK2 OR6N2 DNAH3 GRIN2B LUZP1 ELK3 RBMS1 CASP8AP2 SMARCA5 ANO7 FAM209B NIBAN3 RAPGEF1 CR1 HFM1 CLNK QRICH2 DLL3 BAIAP3 MUC7 CAT PREX1 APOL1 CCIN HAVCR1 LRP1 NUP107 HECTD1 SLC22A5 PALB2 NFATC4 BFAR COL7A1 EFCAB12 ATP4A HPS3 RDH13 KANSL1 ADGRG6 NMRAL1 ZHX3 CAPN14 ERMARD COL18A1 POLE CRTAC1 MIEF1 EPN2 SERPINA12 PEAK3 RIPPLY3 PGM2L1 DDX21 SETD5 FHL3 HADHB CCDC141 MEGF6 MAD1L1 WSB2 LMO7 ZNF518B SLC16A9 COL6A3 NDUFAB1 WDR33 GPD2 KRT24 DOCK4 FGD3 PRUNE2 UBLCP1 ANO9 AHI1 MUC4 ARHGAP24 CBX3 RFLNB ITPR3 PTCH1 ITGA9 SETD2 FCHSD2 RIN3 SLC17A3 NUBP1 RIGI SERPINF1 CCDC40 SNX1 PARP14 PICALM PARVB TTC38 MOB2 HMMR GDF3 NLRX1 MGAM ACKR3 NOC3L SLC10A5 SERPINI2 ITGB1 CD177 ZBTB44 SORCS3 OLIG3 RFWD3 TNFRSF10D ZNF76 ABCA13 ZNF471 RHBDD1 NELL1 CA6 KRT4 PPARGC1B CUL2 MAT2B PLCL2 OR10G7 UHRF2 TNFRSF18 PLEC ANKRD45 MS4A6A CHSY1 TXNRD2 FRMD5 SLC7A2 CYP2W1 FSIP2 MED16 MS4A6E SFXN5 CRISP3 LAMA3 TMC6 ST13 CDKL1 DDX60L ERN1 RALB MGLL ARL5C OPN5 ZNF594 DOCK8 USP42 MELTF ABCA1 MADD BEST2 DPYSL4 TRIP11 DARS2 TEX14 RBPJ CNN2 ZNF90 FGFR4 USP28 ULBP1 OR4N2 CLDN10 HTR2A OGDH NGDN RSPO3 SDHAF4 ZNF423 C1orf141 PIM1 ASGR2 ACSM2B URB2 COL24A1 FANCI BLTP3A TIMMDC1 IRF2BPL ODAM AP1B1 PUS7 VAV1 CABIN1 SHOC1 POFUT3 CMTR1 LIPC FGF10 USP6NL RESF1 UPK3B MAN2B2 CNIH4 CDH19 TSGA10 AASDH MUC2 DNAJC13 CDYL TJP3 ST18 SYNE1 FKBP5 ZNF718 PRRC2B ZEB1 PBXIP1 KMT2D RPS19BP1 CR1L GIMAP7 SERPINH1 NIN WDFY3 TACC2 DGKQ KPNA5 KCNA5 DHRS2 COL28A1 MERTK ATP11A ECEL1 OPRL1 SORL1 VEGFC EXPH5 CCDC88C VTA1 SCN7A ARHGAP45 SUCLA2 CRACR2A SLIT2 SERPINI1 DFFB ZNF264 LRRC43 OTOG
Column: 41380_2018_112_MOESM2_ESM.xlsx-Table_S3-Unnamed_1
Caption: combined minor allele count of at least 10 copies across all participants (Supplementary Figure **S3**)  supplementary tables

Genes (29): KLHL40 CBLC SLC44A4 STAG3 DTNBP1 CR1 IMPA2 LDB3 SIRPB1 OPRL1 STX18 HLA-DPA1 NSF RPL9 TAMM41 GAS2L2 BCAM PILRA MS4A6A ABCA7 RPS16 GPD2 CBX3 LILRB1 RHBDD1 TREM2 PIP4K2C APOE ZNF655
Column: 41380_2018_112_MOESM2_ESM.xlsx-Table_S9-Supplementary_Table_S9_Gene-based_Results_for_Top-ranked_Genes_From_WES_Discovery_Sample_in_ADSP
Caption: combined minor allele count of at least 10 copies across all participants (Supplementary Figure **S3**)  supplementary tables

Genes (89): APBB3 NRG2 GAL3ST4 ANKHD1-EIF4EBP3 ACP2 ADAMTS20 CRACR2B TANC2 MINK1 PCDHA9 SNX1 TREM2 CLCN1 PBK CCDC25 ZCWPW1 TRAPPC14 STYX MGAT4B USP6NL AGFG2 USP8 HSF5 KCNH6 MS4A7 MARCHF10 NME8 ELMO1 PCDHA5 ANKHD1 SLC52A1 ESCO2 KIF1C FAM209B GP1BA CR1L PTK2B TREML4 NUP88 ZNF609 NGEF SLC4A9 PCOLCE INPP5D INCA1 SPAG7 PCDHA1 CNPY4 SIGLEC9 OR2AE1 PCDHA3 FNBP4 CR1 TFR2 NKG7 PCDHA10 CCDC81 ACE ZNF594 MUC6 EIF4EBP3 TBC1D9B SYTL2 POLR2E DHX33 PCDHA12 CASS4 LPO SQSTM1 SPPL2A CD33 PCDHA7 CR2 SIGLEC7 CYP3A43 ABCA7 SAG CEND1 NYAP1 OPN5 PNPLA2 IGIP STAG3 AP4M1 GRIN3B EPHX2 RIN3 SORL1 SCARA5
Column: 41380_2018_112_MOESM2_ESM.xlsx-Table_S10-Unnamed_1
Caption: combined minor allele count of at least 10 copies across all participants (Supplementary Figure **S3**)  supplementary tables

Genes (11): DTNBP1 TREM2 HLA-DPA1 MUC4 ABCA7 LDB3 NSF MS4A6A PILRA OPRL1 STAG3
Column: 41380_2018_Article_112.nxml--Unnamed_1
Caption: We aggregated 918,05**3**  Gene-based Association ResultsGeneTREM2CBLC aOPRL1CBX3BCAM aGAS2L2ZNF655RHBDD1SIRPB1RPS16ABCA7

Genes (11): GAS2L2 CBLC SIRPB1 CBX3 ABCA7 OPRL1 RHBDD1 RPS16 ZNF655 TREM2 BCAM
Column: 41380_2018_Article_112.nxml--Unnamed_0
Caption: We aggregated 918,05**3**  Gene-based Association ResultsGeneTREM2CBLC aOPRL1CBX3BCAM aGAS2L2ZNF655RHBDD1SIRPB1RPS16ABCA7

Paper: PMC6375806
